Source: Rummagene, which extracts columns of genes from supplementary tables. Genes are given as human symbols even where the study used another organism, and not in the table's order.

Genes (170): ABCA2 ABCG2 AFF2 AGPAT4 AJAP1 ANTXR2 ANXA1 APBB1IP APOBR AR AREG ARHGAP18 ASB2 AUTS2 BEST3 BMPR1B BTG1 CACNG6 CAMSAP3 CAP2 CARD16 CASP1 CASP4 CCDC198 CCL5 CCN4 CD3E CD44 CD53 CDCP1 CHST3 CLMB CLMN CLU COL6A3 CPQ CST7 CXCR3 CYTH4 DDX53 DDX60 DEPTOR DIRAS1 DMBT1 DUSP6 EEF1A2 EGR1 EMP1 EMP2 ERAP2 ETFB EVI5L FCMR FCRL2 FOSB FRG2 FRG2B FXYD2 FXYD6-FXYD2 GAS7 GPAT3 GPR132 GPR15 GPR15LG GPR171 GRB10 GZMB HECW1 HELZ2 HHATL IFI16 IGFBP3 IL10 IL12RB1 IL16 IL19 IL23R IL2RB IL32 IRAG2 ITGAL ITGB8 JUP KCND2 KCNN4 KCNQ1 KRT80 LAMA5 LAPTM5 LARGE1 LCP1 LCP2 LIPH LRRC3 LSP1 MACC1 MACROD2 MAFF MAGEC2 MAN1C1 MAP3K7CL MB MCF2L MICAL2 MLC1 MRAS MX1 MX2 MYADM MYCN NDRG2 NLRP2 PACSIN1 PAGE1 PARP14 PCDH11X PCED1B PIK3CG PLCH1 PLEKHG4B PLXNB1 PNMA5 PRF1 PRKAR1B PRKCE PRR15 PSMB9 PTPRC RAB27A RGS1 RGS3 RGS6 SCCPDH SDC2 SEMA4A SEMA5A SEMA6C SERINC2 SH3RF3 SHISAL1 SLA SLC37A2 SLC43A3 SLC44A2 SLC9A9 SLCO4C1 SP140L SPRR2D SSX1 STAT4 SULF2 TENT5A TEX19 TLE2 TLR4 TMEM229B TMPRSS15 TMSB4X TNC TNFRSF14 TP53INP1 TRIM71 TRPV2 UBE2L6 VAV1 WIPF1 WNT10B ZNF208 ZNF362 ZNF480
Column: HEM3-8-e110-s005.xlsx-Sheet_1-gene

Genes (113): ACAP1 ADAM23 AFF2 APOL1 ARHGDIG ASAP2 ATP1A3 BATF2 BEST3 CACNG6 CAMSAP3 CASP1 CCDC110 CCDC144A CCDC152 CCR1 CD44 CD53 CD58 CHST3 CLMN CLU COL5A1 CPQ CX3CR1 CYRIA DAB2 DDX60 DENND3 DOCK3 EEF1A2 EGR1 EPHB2 FCER2 FCMR FCRL2 FGR FHOD3 FOSB FRG2 GADD45A GPAT3 GPR132 GPR15LG GPR171 HBE1 HBEGF ICAM5 ID3 IL10 IRAG2 ITGAL ITGB5 KCNN3 KRAS LCP2 LILRB1 LILRB4 LRIG1 LRRK1 LSP1 MB MUC13 MX2 MYT1 NBEAL1 NDRG2 NLRP2 NUAK1 OR51B5 PARP14 PCED1B PDIA2 PDZD8 PGM5 PLCH1 PNMA5 POU2F2 PTK2 PTPRC RGS3 SCCPDH SDC2 SELENOP SELL SEMA4A SHANK2 SHISAL1 SHTN1 SLA SLC37A2 SNX7 STAT4 SV2B SYT13 TEC TEX19 TFEB TGFBR3 TLE2 TLR4 TMEM72 TNC TNFRSF14 TNS3 TTN VAV1 WIPF1 ZFP36L1 ZNF256 ZNF480 ZNF614 ZNF816
Column: HEM3-8-e110-s004.xlsx-Sheet_1-gene

Genes (52): AFF2 BEST3 CACNG6 CAMSAP3 CASP1 CD44 CD53 CHST3 CLMN CLU CPQ DDX60 EEF1A2 EGR1 FCMR FCRL2 FOSB FRG2 GPAT3 GPR132 GPR15LG GPR171 IL10 IRAG2 ITGAL LCP2 LSP1 MB MX2 NDRG2 NLRP2 PARP14 PCED1B PLCH1 PNMA5 PTPRC RGS3 SCCPDH SDC2 SEMA4A SHISAL1 SLA SLC37A2 STAT4 TEX19 TLE2 TLR4 TNC TNFRSF14 VAV1 WIPF1 ZNF480
Column: HEM3-8-e110-s006.xlsx-Sheet_1-gene

Paper: PMC11237348
